Source: Rummagene, which extracts columns of genes from supplementary tables. Genes are given as human symbols even where the study used another organism, and not in the table's order.

Genes (16): CXCL8, JUN, TNF, IL6, MMP9, EGF, RELA, MAPK14, ICAM1, VEGFA, TP53, PTGS2, IL1B, MAPK8, AKT1, MAPK1
Column: BMRI2021-6471400.nxml--Gene_names
Caption: LAC > 15.79, and NC > 18.06, the final 16 genes are shown in **Table 1**  Topological analysis resultsTNFIL6JUNMAPK8AKT1TP53MAPK1VEGFAMMP9IL1BCXCL8PTGS2EGFRELAICAM1MAPK14

Paper: PMC8416387
